Paper: PMC11675205
Gene lists read by software from the paper's tables and supplementary files (Rummagene). Names were converted to human gene symbols, whatever the organism studied; row order is not kept.

Column: genes-15-01503.nxml-Table_1-Gene
Genes (5): ABCA4, ALMS1, C1QTNF5, CFH, MFSD8
